Paper: PMC6811977
Source: Rummagene, which extracts columns of genes from supplementary tables. Genes are given as human symbols even where the study used another organism, and not in the table's order.

Column: main.nxml--Gene_Symbol
Caption: order to determine the relative abundance of the main protein constituents of PEP biomaterial (**Table 3**)  Relative abundance of the main proteins constituting the PEP biomaterial. Data is arranged according to the percent abundanceLOXL2CREMPsLYZCOL10A1SERBIN14MEPETFCLUHAPLN3OC-17GKN2NUCB2ORM1QSOX1SERPINB14BSERPINB14CVTG2
Genes (206): A2ML1 ABCA4 ACTG1 ADAMTS5 AKAP12 ALB AMY1A ANGPTL3 ANPEP ANXA2 APOA1 APOB APOD APOH ARHGEF17 ASH1L ATP6AP2 ATRX B2M BPIFB3 BRAF BRCA2 BRD8 BTBD7 C3 CACNA1H CADPS2 CAMK2B CDC20B CDH1 CDH4 CELSR3 CEP152 CHST6 CLU CNTN5 CNTRL COCH COL10A1 COL11A1 COL12A1 COL22A1 COL3A1 COL4A1 COL4A3 COL4A6 COL5A2 COL7A1 COL8A1 CPE CRH CROCC CSMD2 CSPG4 CST3 CTBS CTC1 CTSB CTTNBP2 DENND4C DKK3 DMD DNAH1 DNAH12 DNAH9 DNAJC7 DOCK1 DSP DYNC2H1 EDIL3 EEF1A1 EFEMP1 ENO2 ENO3 EPHB3 F2 FAM20C FBXW8 FGG FLII FN1 FOLR1 GC GIT1 GIT2 GKN2 GLG1 GNPTAB GPX3 GSTA3 H1-0 H3-5 HAPLN3 HBG2 HEXB HNRNPA2B1 HNRNPA3 HNRNPDL HPX HSPA5 HSPA8 IGLL1 ILDR1 JCHAIN JUP KIF21B KIF26A KMT2C LARP4B LMAN2 LOXL2 LRP11 LUZP1 LY86 LYZ MED15 MEPE MFGE8 MIA3 MKI67 MTA1 MUC5B MUC6 MYH10 MYH9 NAV2 NAV3 NPY NTM NUCB2 OBSCN OLFM4 ORM1 P4HB PAK3 PCDH1 PCLO PDCD6 PGM5 PIGR PKHD1 PLBD1 PLOD1 POFUT2 PPM1J PROX1 PSCA PTGDS PTN PTPRA QSER1 QSOX1 RARRES1 RARRES2 RNF17 RPL36 RTBDN SALL4 SDCBP SDF4 SEMA3G SERPINB1 SERPINB5 SERPINE2 SERPINF2 SHROOM3 SPAG16 SPINK1 SPINK2 SPINK5 SPINK7 SPTBN5 STK38 SYNE1 TBPL2 TCN2 TENM3 TF TFEB TIMP3 TNC TNFRSF6B TNFSF10 TRIP11 TRPM1 TRPV2 TSKU TTC3 TTN TTR TUT4 UBB UBE3B UCKL1 USP4 VMO1 VPS13D VTN WFDC8 WSCD2 YLPM1 ZAN ZNF335 ZP1 ZP3 ZZEF1

Column: main.nxml--Gene_symbol
Genes (11): CLU COL10A1 GKN2 HAPLN3 LOXL2 LYZ MEPE NUCB2 ORM1 QSOX1 TF
